Gene lists read by software from the paper's tables and supplementary files (Rummagene). Names were converted to human gene symbols, whatever the organism studied; row order is not kept.

Genes (2424): MSI2, SLC61A1, EXOSC3, NAGA, OSBPL10, TRIL, RASA3, FBXL8, PAPSS2, ITGB2, FBXL20, PKN1, CASZ1, AIMP1, DUSP12, PLA2G4A, SCARB2, SLC35A2, WDR81, CUX1, TAPBP, ZC3H7B, NECAP2, KIF1A, VPS35L, PAFAH2, PDCD4, IARS1, CLSTN1, UGGT1, FGFR1, SLC16A1, FZD1, ENGASE, PNPLA6, GRIN2B, ACOX3, BLOC1S1, GALNT16, CDC42EP4, CISD3, ACP2, HYKK, ST7L, PSMG2, WDCP, MON2, JAKMIP1, BCAP29, UNC45A, HSPBP1, GFM2, MYO9B, PYGB, PRDX3, ZFYVE1, ANKHD1, MDH1B, VANGL2, GPRASP2, SNX13, B4GAT1, ADRA1A, PDE8B, B3GLCT, AUP1, PYGL, PPP4R1, KLHL15, SNAPIN, TDRD3, ARFGEF2, NF2, AIFM2, TRIM36, IL1RAPL1, TSEN34, PALS1, WFS1, CSTF2T, GALK1, ANXA5, TGFBRAP1, TKT, SLC25A21, ZFYVE26, RHOT1, TTLL1, MT-CO1, S100B, TSC2, ANKMY2, CAPN1, FUNDC2, GABRA3, DHX36, PHKA1, GRTP1, PAK2, ITPK1, ASB6, SH3BGRL, RFTN2, CIAO2A, MYO1B, AGTPBP1, WASHC1, OTC, ITGA1, ARHGEF18, VARS1, CIAO3, PLEKHA7, SCN3A, SLC60A1, STK3, CTSB, TRIAP1, FUCA1, LRSAM1, PTGR2, DCAF11, MYRIP, VPS11, SSR4, LTN1, DPP3, ALDH4A1, WSB2, EMB, TMEM223, UBA6, MARCHF5, PIK3CG, FABP7, PAQR6, ANKZF1, ABCB6, ADPGK, OPTN, XPO4, SLC12A4, DISP2, CDC16, MIEF2, MRPL47, SMPD2, PPIF, YIF1B, SCN8A, VPS45, UQCC1, TBC1D9, ANAPC1, TOR1AIP1, ARL6IP5, DVL1, FLNC, NSDHL, OSMR, DDOST, RAB40C, PELO, VPS41, PLAA, CASP1, PUS7, DMXL1, SEMA4G, LAMTOR2, P4HB, SLC1A6, APOB, BCS1L, OSTF1, GRIN2A, TDRD1, BMPR1A, PDS5A, MED10, BORCS8, CCPG1, GRIA1, CREG1, TUBGCP5, SLC44A1, AKT2, MCAM, NAXE, CCDC141, RHOA, CLCN2, PPP2R5A, RNASE4, CTNNB1, ABL1, PSMD14, NPRL3, VPS39, PIGU, BPIFA3, DECR2, KIF13B, FAU, NOS3, ABCA6, FDXR, FHIP2A, CACNA1A, DST, MRPL49, TIMM17B, GNS, PPP1R16B, AK7, RNASEH2A, SLC35A4, NAT2, IDI1, MRPL41, DIPK1B, RALGPS1, BICD1, GYG1, ABTB2, ARVCF, UBR1, EPRS1, PDLIM4, SCYL2, GALNT2, ACVR1B, ITIH2, NUDT18, CCDC85A, FAAP100, SPG21, SLC38A5, AGPAT5, ABCD1, ALDH1L2, THNSL2, PLCH1, FAM234A, PSMG1, NDUFAF6, GFOD2, SERINC1, MARS2, FYN, ITGA5, ENPEP, PSMB8, DHRS4, EXOC5, CTPS1, MVK, FGD1, POGLUT3, MRPL14, ZBED5, KIF1B, TNKS, ULK1, PPP3CC, ELMO1, RAB12, IGFBP5, LYST, LZIC, SH3KBP1, CLP1, GYS1, GNPDA2, ASPH, TBC1D10A, LIMA1, DAPP1, PSMD7, ASL, FGD6, RARS2, UQCC3, THEM4, GCN1, ALS2, CRKL, SCYL3, DCHS1, IFNAR2, MAPKAP1, SLC4A7, TSKU, PCDHGA12, HDHD5, PGM2, URGCP, SACM1L, MOCS1, WIPI2, NUBP2, RMDN1, CACHD1, TLCD1, MT-ND1, PWP1, RPLP1, RPL7L1, ARHGAP21, COQ8B, ABCA2, SLC38A3, STIM1, RNPEPL1, GBP5, FBXO7, VWF, PRKCQ, MIF4GD, BACE1, APLP2, SYT4, LRPAP1, CLCN7, YIPF4, DOCK5, IL33, ARIH1, MACROD1, DNAH9, GADD45GIP1, TMEM38B, PSMD10, CLASP2, NUP205, ZYG11B, ZC3HAV1, TRIM46, RAB34, NEK9, CDK17, DIAPH2, MAD2L1, KIF3C, ATP5MC1, FNTA, SPPL2B, TXNDC17, PHLDA1, TELO2, TANC1, CLCN5, RNF123, S100A11, ARFRP1, TIAM1, ACADVL, IFT88, PTPRO, HECTD3, STON2, GLRX3, PLEKHG3, ADRA2A, PCDHB7, STAG2, RIPK1, RPS12, PGLS, ABAT, SLC39A12, SLC7A2, PTER, SARDH, VTN, LAP3, FCGR1A, VWA5A, OSBPL7, TRIM26, EDNRB, USP20, UGGT2, STAT5A, GPC6, TMEM135, PRKD1, GTF3C5, NT5C3A, FASTKD2, RIN2, USE1, MKLN1, ACLY, IFIT1, AK3, AKAP13, PYROXD2, PRAG1, RPL11, MRPL44, IPO5, CRIP2, PBXIP1, PIGK, GTPBP4, TBCK, SLC4A3, SESN1, DENND10, FAM8A1, PRDX1, PSD2, CPN1, CTPS2, ECHDC1, GSTM5, PEBP1, TLN1, PTS, DNAJC1, FADS1, TEAD1, COPG2, ADGRG1, ITPR2, MICAL2, PYCARD, FUCA2, EDF1, CPT2, LITAF, TRIM32, PLD1, EMC8, LRP1, AKR1B10, ACADM, APBB2, GAMT, SRP14, ANO6, VPS35, XKR7, PUS10, GLOD4, HTT, DPYD, ITPRID2, NUTF2, SLC66A2, SLC12A9, CYB5D2, FGD5, CA8, SLC5A3, CSGALNACT1, CTSH, ECHS1, WASF2, ASPNAT, HSPB1, CMC1, HSD17B10, LURAP1, CHKA, RBCK1, SLC43A3, CCDC51, PPCS, USP8, ICAM1, ABCA9, SH3PXD2B, SNX32, TCIRG1, MVP, CDK20, CD151, MBOAT2, SAMD8, FIG4, ARL3, STXBP6, ADPRH, SERPINE2, SRP9, DCLK1, CLDN11, VAV3, STT3B, PGD, MXRA7, URM1, TNPO1, GABRG2, PPIP5K2, DPY19L1, MAPKAPK2, INTS3, STX8, DDHD1, ABHD17A, PLIN4, TFAM, WDTC1, PDXDC1, FMO5, IRAK4, CDKAL1, MFAP3L, EIF2D, TRAM1, LRIG1, HHATL, SORBS2, NLE1, MVD, METTL21A, ETHE1, VPS4A, MRPL40, PARP12, CPPED1, LRPPRC, NCKAP1L, SNTA1, CTU1, INPP5K, TBC1D14, MAGED2, PALLD, CARHSP1, ZSWIM8, GPR107, GCAT, PRKAA1, CDK5R2, CLPX, FARP2, CTBS, PHKB, FGD4, GGT5, GKAP1, PHYKPL, ITPKB, TBC1D2, MRPS25, PPP2R1B, KIF5A, SULT1A1, FRMD5, TMEM145, COQ4, MMUT, DEPDC5, EMC3, STK38, NPDC1, SGCD, PLOD3, GHDC, HDHD2, TKFC, ADSS1, PHLDB1, WDR73, RUNDC3A, S100A16, UPF3B, HSPE1, FBXO2, AMT, MAN2B1, NQO1, AP3M1, SLITRK2, ODR4, LAMTOR1, ARHGEF17, LRCH1, ARHGAP26, LRRC40, MINPP1, ACSS3, ABCC10, TMUB1, ITGA6, ACOT2, SNX21, PI4K2A, SEPTIN2, NHSL1, MCF2L, GCLM, GJA1, SLC8A3, GCDH, XDH, USP9X, TAPT1, HERC2, PPM1L, MSTO1, TSPAN6, FLT1, HS1BP3, PLCG2, PRDX6, DTX1, KHDC4, RGS19, PGGT1B, KCNE5, SMYD3, ATP5PO, ACSS1, NDUFAB1, NUDT16L1, HECTD1, WDR20, ALDH3B1, ANKFY1, MCEE, ARL10, SIDT2, MEX3B, MRPL20, GRIN3A, TMBIM6, LIMK1, PLEKHG1, STING1, UBE3B, MTCH1, SYNE2, CPNE3, DAB2, WDR35, IGBP1, SQSTM1, LAMA3, TMED5, GRIA3, MILR1, ALG1, MTRF1L, SLC33A1, MAN2A1, ARHGAP25, PXN, MAP3K20, EDEM3, GLB1, HFE, GPR17, MPRIP, MTPAP, COX5B, LRATD1, PPFIBP2, APBB1IP, ABLIM2, PIGG, TUBGCP4, SCG3, SORBS3, FAM171A1, RPL14, EARS2, CCDC91, GSR, PDCL3, GUSB, EEFSEC, HDAC9, DCLK3, METTL26, TCF4, RECQL, RDH10, NCK1, SNX29, VKORC1L1, SLC16A3, SRSF9, AGT, ANO8, UBE4A, RGS10, FAM13C, GPRASP1, LRRC8A, CHMP5, RETSAT, PPP6R1, ALS2CL, BLOC1S5, TBCE, DPH6, RUVBL1, DAPK1, KCNJ4, CEP76, KPTN, GUK1, MINK1, ADCYAP1R1, LDHD, MTTP, DLG5, ABHD12, HGH1, CARS2, PSMF1, TST, FEM1B, IQGAP1, NTN1, TXNDC5, NPL, MFN1, SCFD1, ATAD1, TLR3, MTAP, TXNDC12, ARFGEF3, NUDT9, DHTKD1, ST3GAL6, CAPG, GBA1, NPEPL1, EIF2A, DBI, TCAIM, MYH14, IFT52, GPN2, SNX14, PARVB, OAT, DPH1, RPS26, TEFM, POSTN, DHCR7, STAT1, MICAL1, PSAT1, EXTL2, SNRPA1, MGAT5, AEBP1, PPFIBP1, SELENBP1, DVL3, SERPING1, DISP3, LIMS1, GRIK2, NAT1, PNPLA2, DDAH2, FAM91A1, CPNE1, IL17RA, HELZ, IST1, SLC16A7, PCDHGC3, ALDH9A1, ANLN, MRPL17, B3GALT6, IKBKG, CKAP5, ARHGEF1, ITM2B, PXMP2, CYFIP1, COMMD10, NXN, CCDC90B, CRYBG3, MKRN2, RRAGB, DNM2, ZDHHC20, MYO1C, IL6ST, NISCH, BABAM2, MAPK8IP1, C1QA, CTNNAL1, CSK, ITM2C, IRGM, STAMBP, PTPN1, ABHD13, ECSIT, FER, PRXL2A, ATL2, TRAPPC11, CNN3, DYRK1A, TMEM178A, PRODH, ABHD14B, PIPOX, DAAM2, NPC2, QARS1, PHGDH, IRAK1, ABHD6, EOGT, PXDN, FHOD1, TMEM101, CCDC47, PPIA, ECPAS, PANK1, SERPINC1, GSTM4, GPAM, LGMN, SNX10, SLC38A1, ANXA3, NEMF, SGPL1, SLIT2, ANKS1A, HADHB, RPS6KC1, DYNC2H1, ETFA, FHL1, LIMK2, PRKRA, SLC20A2, ACSF2, AGO3, GORASP1, UTP15, ITGB8, NPR2, PCDHA12, ANKLE2, STAT6, JMJD7, SPOCK3, RPL35A, SLC9A7, DPP9, MSN, SEC14L2, HSDL1, MT-CYB, BIRC6, MCCC2, MRPL3, PHLPP2, DOCK11, MAP4K5, MACF1, SKAP2, MICU2, MYO1F, CASKIN2, PTPDC1, POMT2, LRRC49, GIT1, PTGS1, COTL1, LZTR1, SHISA7, SMARCA1, XRCC5, NRIP3, COG3, VPS54, POP4, HNMT, NF1, CUL4B, PLBD2, STXBP3, EPS15, LGALS3BP, ACADSB, NIPSNAP3B, MRPS31, RENBP, MTHFD1, GRAMD4, RNASEH2B, SEPSECS, NDUFB9, ATP11C, PAN2, GDPD2, HDAC4, NDRG4, ABHD10, LONP1, SMG1, ABCC4, PIK3C3, IGDCC4, SLC25A29, CSTB, PCDHGA5, PPIB, PELI2, HNRNPUL1, HARS2, GAL3ST3, VPS16, TRPM3, LCK, ARFGAP3, COMMD5, GABRA2, TRIP4, MTMR3, ENPP2, GLDC, EZR, RPAP1, ABI3, FBXL18, NTAN1, FYCO1, LACTB, EPG5, FCGR2B, AGPAT3, RDX, PSME2, RLBP1, MTSS1, UPF2, CSTF2, TEN1, DDAH1, GSTM1, PACS2, MYO9A, RALGAPA2, COA7, XRCC4, DNAH8, BCO2, UGT1A6, ALDH5A1, PIKFYVE, PHKG2, OLFML3, SEL1L, SAMD4A, PLEKHF1, ARRB2, VAMP5, CXCL14, RABGAP1, SLC1A4, FECH, IMPA2, RTRAF, SCN4B, CTNND1, FGFR2, RASA4, SYNE1, SLC22A2, CPT1C, ADH5, NELL2, ELAC2, TAP2, CLASP1, XAF1, PDCD6IP, ELOVL4, QPCTL, PITPNM2, EML3, PLIN3, MPDU1, LZTS3, PPM1F, BCAT2, LYN, VAV2, RYR2, MYO16, RALGDS, ETFB, KLHL9, OSBPL5, LIAS, BCKDK, SLC14A1, TTLL7, PGGHG, S100A1, CRYAB, MRPL1, ATP8A2, PHYHIPL, COBLL1, TMEM43, GK, SQOR, TTC27, CHST2, CLN5, SUOX, TXLNA, STARD5, BBS5, SNAP23, SMG7, PANX1, PRPSAP1, ACACB, NOA1, NUP43, POLR3B, SPTLC2, RAB9A, VWA8, CTNNA1, NFKB1, WSCD1, CANT1, P3H3, TECPR2, PIGT, VPS33B, RBP1, TMEM63B, ODAD2, PLCL1, RPE, TAGLN3, ALG10B, GLUD1, TSC1, MAPRE1, ACO1, AP5M1, TBC1D22A, PIGQ, XPO1, DENND4A, CTDSPL, GPT2, CD9, ARAP2, CUL9, BAG1, PLS1, CELSR1, HTRA1, SLC25A5, KCTD8, PUM2, KBTBD3, HYI, PTCD1, UFL1, TPP1, AP3D1, RGP1, EHHADH, ACOX1, F13A1, PSME1, S100A13, DENND4C, CLIC4, HID1, YTHDF2, AMZ2, SCRIB, P4HA1, SHMT2, KCNC2, MPST, MTOR, OSBPL2, TMEM240, NSMAF, AHCYL1, CNTF, NLK, SLC4A8, TCP11L1, CHADL, TNFAIP8, BAK1, ARMCX1, OCRL, GNPTG, WDFY3, MTMR2, ACOT11, DIS3L2, TLCD4, GSTK1, LONP2, GPR155, ATP8A1, RABGGTA, THOC1, FGF1, MFGE8, PLPP3, PLA2G7, BZW1, COMMD9, ENTPD2, MPV17, PLGRKT, TMEM47, ANO1, SYPL2, CLDN10, RHPN2, PIK3CA, CRAT, RETREG1, IFRD1, REXO2, PGM5, IVNS1ABP, DTNA, SPARCL1, IDUA, CTDSP1, IL18, ACOT8, PCDHGA2, MRE11, SDC4, APPBP2, AKT1, ARL8A, TM9SF4, ERAL1, MRPL27, ITSN2, HM13, LMOD1, ELP1, ARHGEF10L, NOC2L, DOCK2, ADI1, TBC1D9B, APTX, PREX2, CEPT1, PARP4, BCAS1, PTCD2, BPGM, FNIP2, UBASH3B, IPO11, COPB2, KARS1, HEATR5B, RASA2, PNP, FAR1, IRF3, ROCK1, ARRB1, UBAP1, SYT10, PLEKHM2, APP, NARS1, AHNAK, CLU, NANS, NLN, ARAP1, FERMT2, TATDN1, ST6GALNAC5, CHMP2A, CYB5R1, SEC63, DNAJC24, ASRGL1, DNAAF5, FAM151B, PARP1, GFPT2, BRAT1, FAM120C, NUP37, MYO1E, GRK3, ALDOC, LRCH2, MSI1, DOCK1, PKN2, TPMT, ADD1, LAMP2, LMBRD2, PHKG1, TACC2, PNPT1, AAAS, ENPP4, GPR180, S100A4, COMMD7, NPRL2, OSBPL11, VPS13D, GRAMD1B, TRIM25, GFUS, MAPK14, WDR53, RPL37, PYGM, TOR3A, CLYBL, NDUFA10, ATL3, UBR4, LRP4, ARHGEF10, SLC25A13, ATP1A4, RFC2, EPHX1, SNX25, USP2, NAPRT, TGOLN2, MRC1, SERPINH1, MYO6, HADH, BCAR1, CFAP251, COX7C, FHOD3, SRI, GM2A, ARHGAP18, ADCY8, NOSTRIN, POLDIP2, IL1RAP, G0S2, HTATIP2, KCTD14, VAMP7, SMG8, CAD, MIGA1, SPOCK1, PTDSS1, DOCK4, PTPRM, USP35, EIF3F, SAT2, ASAH1, BRD9, FGGY, FBXO41, D2HGDH, ARPC1B, MRPL4, GPD2, SNTB1, ADIPOR2, ANKIB1, ENTPD5, CLMN, DIMT1, STARD7, TK2, GALC, GLUL, PDLIM2, MANF, GPR37, AXIN1, LRRC8C, SLC36A1, SERINC3, PDE12, WWC1, TNS3, SEC24A, ALDH2, ABHD4, DDHD2, TMC6, KCNIP3, TRIP12, PDE6D, BBS4, TRPC6, ITPR3, CFH, KTN1, EML5, MTHFS, CDH20, NOL3, TIGAR, SFRP1, VSIR, PDRG1, MRPL16, PARN, ANKRD61, ACAD11, DLAT, GAN, SLC30A5, PISD, RAPGEF1, PSMG3, PTK7, CXCL12, CAND1, HKDC1, UPP1, VPS8, ALKBH7, LMF1, HIP1, ANO10, MAIP1, RNF130, ZNG1A, ANXA4, NEDD4, ATG9A, FBXO4, ADCK1, POP1, MTO1, DHRS1, AIDA, PLP1, MSH6, DHX32, ITGB5, VIM, UBE4B, KLHDC2, SLAIN2, ECE2, CAPN7, CSF1R, UAP1L1, GBF1, EGFR, CCDC93, ALG5, TNS1, IDH2, SNX9, P2RX7, CAT, CTIF, SLC12A6, PORCN, MROH1, DOP1A, RUNDC3B, FKBP15, UFM1, COX5A, LRBA, FAM184A, PHYHD1, PRMT2, AP4B1, MYBBP1A, TYW1, RGS14, FSTL4, USP46, RABGAP1L, NT5C, DNAJA1, CCZ1, GBP7, SIK2, COQ8A, SCUBE1, TBXAS1, MGST1, ARHGAP27, NAMPT, CTSD, SLC25A17, RASSF1, CD2AP, NAV2, KEAP1, PTGES2, DENND1B, SLC25A53, ITGAM, CA5B, STAM2, TSPAN15, PTPRC, TDRD7, FBXO3, PDLIM5, HEXB, TBC1D7, FBXW2, GLTP, MAN2B2, SEPTIN10, USO1, RDH11, PGRMC2, SLC25A20, EIF3A, TSC22D4, EXTL3, DOCK10, PLEKHD1, TRPC4AP, PTPN12, RDH13, RANGRF, TRAPPC5, EIF3E, HSD17B11, DEDD, HAPLN1, SHOC2, MRPL46, SLC6A6, SLC2A1, GCLC, PON3, SUPV3L1, SCCPDH, SKIC2, ACVR2A, STT3A, TMEM62, AKAP10, PGAP4, RSPH9, LYPLA1, ANAPC7, PYROXD1, SCP2, CZIB, MIOS, PCNA, TCAF2, FAXC, SBDS, MLYCD, NT5C2, DESI1, SDSL, BPHL, REEP5, HK3, BBOX1, KNDC1, CAPNS1, GCA, ELMO2, ATG4C, WASL, ARHGAP12, ZRANB1, EHD2, RHOT2, DARS2, CC2D1B, ALG3, SLC1A3, MINDY3, NUDT12, CDK5RAP3, SULF2, WASHC4, TTI1, ARHGAP23, PCBP4, CCN2, APC, AP4E1, PCBD2, SIN3A, FKBP9, ABCC9, TMEM143, RRAGC, MSMO1, NUDT13, ETFRF1, NAXD, CLCC1, SLIT1, SLC43A2, TBC1D15, GNPDA1, POFUT1, EPB41L5, DTX3L, SLITRK4, WLS, PLEC, ACSL6, LAMA2, AGO1, MYOF, PI4KB, HOGA1, AKAP6, ELP3, CSNK1A1, NRBP2, RRM1, PITRM1, POLR3D, HACL1, TIPE2, THADA, TBCD, ATG3, FBXW9, CDC42EP2, WDR54, NAGLU, USB1, SLC4A4, THUMPD3, CNN2, CLCN6, FADS2, BCL2, SLC27A1, TMEM186, ECHDC3, RPL27, PGPEP1, CHD4, DGKD, FASTKD5, TMEM167A, TUBGCP3, HSD17B12, ANGEL2, STAT3, DOCK3, LSG1, MTSS2, HIBADH, AK2, MADD, STS, SREBF2, HEATR5A, SNX12, GANC, SSH3, LLGL1, SRPRA, SIDT1, CAMK2D, EFEMP1, GAPVD1, NCSTN, GALNT1, ACBD5, TBL2, BBS1, AARS2, RB1CC1, TCP1, DENND5A, PTPRE, APOOL, EIF2B3, CPT1A, RSU1, SGK3, AFAP1L2, ATG4B, PTPN3, USP19, TOM1L1, ABCD3, APOD, WDR19, ATP1B3, PNMA2, FLII, TOM1, PCDHGA10, ARHGEF11, TIFA, ELP5, KIFC3, XPOT, FERMT3, SEC62, LAMTOR3, USP24, GFAP, DNAJA4, RUFY2, LRRC57, PXK, SLC36A2, TRAP1, CHST10, LPCAT2, MT-ND5, MRPS28, KIF1C, SUN1, PLAAT3, DALRD3, LGI4, NUB1, PDGFRB, SLC12A2, SURF1, RGS9, CDC23, SSR1, WDR91, ANKFN1, ADAM9, VAV1, NTM, PLEKHG5, MID1IP1, TSEN15, THBS1, PLPP4, PRKAG1, ABCD4, CTNNA3, TACC1, RNF135, DOCK7, TPK1, RELN, ARPIN, COPA, PECAM1, CLDN5, LGALS1, COG7, CDC42EP1, SMPD4, ENPP5, FBXO21, HCFC2, PFKM, GPAA1, GULP1, OSBPL9, PODXL2, PLXDC2, KIF21A, SEC24D, POLR2B, SNX19, KCTD6, SLC6A11, DBT, CAPN2, CTSS, FNDC3A, LARS1, OTULINL, TMCC1, DHX29, TXNRD2, FSTL5, ADD3, PEPD, COMMD2, VAT1, HEXD, CASK, TJP1, TGM2, FBXO25, RIC1, TPM4, XXYLT1, ZCCHC18, SLC7A14, SNX2, LIPE, TMEFF2, PCYOX1L, RAB29, RGL3, ADCY3, PCM1, SEPTIN8, PRORP, MAP3K12, CAMKMT, NSMCE1, EEF1E1, ATP23, IL16, PDIA4, TBC1D5, CLSTN2, SLC35E1, CAMK2G, DNMBP, IQCB1, TRAPPC9, FAM135B, HDAC6, COPB1, IGSF1, GABPA, KLHDC4, SPOCK2, VPS26A, PEX3, NME7, ANKRD29, PSME4, ADIPOR1, SYBU, DYNC2LI1, TBC1D8B, CHPT1, MRC2, ANAPC4, LRRC1, CDH19, HECTD4, TCF25, SERAC1, ARL1, RPLP0, MAGT1, AASS, AMACR, KLC3, NPC1, VAC14, KCNMA1, CD44, FKBP2, PTGES, MTMR4, LAMC3, COMMD4, LGALS8, VCL, TM9SF3, EPHX2, HABP2, ZMPSTE24, CTSF, ARHGEF26, DHRS11, OTUB2, RPN1, SFXN4, MYO10, NCF1, STAT2, S100A6, TYK2, FAM120B, CTSL, FBXO45, LMF2, KIDINS220, ASIC1, ARHGAP33, EDIL3, CYP20A1, DNAJC13, NBN, CMTM5, ASPA, ERI3, GMPR2, ANK2, PPM1B, LMCD1, KCNIP4, MAP3K13, RMC1, KCNJ16, LIG3, RABAC1, HDAC8, RRBP1, AOX1, PIGN, REL, TAGLN2, ITGB1, MAU2, SARAF, MAPK4, TMED2, ANXA2, ETF1, FASN, MIX23, HADHA, EMC7, DENND1A, FIS1, CIAO1, APRT, EEPD1, FAT1, ABCA5, TPCN1, IFT74, SNX8, PMVK, VPS4B, GPX1, EIF2AK4, KCNH2, PTPN6, MICALL1, UTP6, VCAM1, SCRG1, CYBRD1, HEXA, MAP4K4, TMEM67, RRM2B, OGA, ARFIP1, PPIG, RND2, GSN, RNF170, SRBD1, RFTN1, MKNK1, PDE11A, EPHB4, CASP9, RAB28, SLC44A2, ARF4, MYO1D, ZW10, SOAT1, TMEM184C, ELMOD2, TXNRD3, IPO8, ABCB7, PNPLA7, PARL, CSAD, PHKA2, MMAB, JAK1, TBC1D19, ATG7, TAF2, CEMIP2, USP31, PLXNB2, JAKMIP2, WDR47, PDP2, TTYH2, CBS, RNH1, INPP5E, PKD2, MAGEE1, ANKRD28, BOP1, ERMP1, PADI2, HK2, SLC25A15, PCMTD1, BNIP1, GALNT18, PRPS2, INTS8, SNX17, LYSMD2, STK16, PLXNB1, DLC1, MMD2, TMEM167B, APOE, KYAT1, BAG3, RUFY1, DIP2C, POLG2, GABRB2, ICMT, AQP4, L3HYPDH, PSMB10, METAP1D, ADGRB1, STK4, PREX1, PHLDA3, RASSF2, PTCD3, AFG1L, GSDMD, SAR1A, MANBA, RABGGTB, PLEKHA5, HDAC10, BET1, DR1, PIR, WDSUB1, LRRC59, IFT122, NIBAN1, MMS19, AACS, RMDN2, PLCE1, NRSN1, TMEM259, SLC30A1, ZDHHC9, SLC22A4, ADH1A, PPP1R35, TGM1, LPCAT1, PLCD4, TXNDC9, PML, EVI5, TMEFF1, PIP4P2, PDGFRA, PLA2G15, EEF1A1, KCTD21, SLC41A3, GBP2, KYAT3, FABP5, RNF112, STAT5B, SPPL2A, IARS2, LRCH3, RPL24, OPLAH, RWDD1, RAC2, ACAA2, PDZD11, ERAP1, ATP9B, BROX, SORBS1, ECI1, TBC1D2B, AAK1, MT-ND4, HEATR3, PRCP, COA5, SORT1, DHRS7, FITM2, BTBD1, SLC37A2, SMAD1, HLCS, GATM, MRTO4, MARS1, SLC7A1, SRM, MGST3, ARL6, METAP1, WDR17, PLD3, ISLR, PEX13, PCSK6, JUP, SLC25A18, ERBIN, GSTA4, KCNH7, ANK1, RANBP6, IFT172, MED30, ARL2, NHLRC3, ACE2, TMEM245, TMEM63C, UQCC2, ABCG1, MAN1B1, HGF, TRAF7, VPS13C, SLC2A4, FAABTP, SEMA3F, KCNQ3, UGP2, FUOM, TJP2, NHLRC2, PAICS, TFRC, SERPINB9, TMEM184B, PSMB9, GNA15, SPON1, AXL, PLD2, EIF5, GPHRA, PHYH, NRDC, GLMN, CROT, GALNT4, UBR7, GPR37L1, ECI2, INPP5D, UBC, BNIP3L, ANKRD13C, MAN2A2, FCHO2, PTAR1, LCP1, HSPB8, INPP5F, RANBP17, CARMIL1, NHLRC1, CLN8, TMEM237, KANK2, PTPN13, HEMK2, GFPT1, FTSJ1, FBXL2, HUWE1, SCYL1, MTMR14, KCNC4, RCC1L, RHBDD2, ICOSLG, AP3S2, HIBCH, DRG1, SNX1, FNBP1, RDH5, RER1, A2M, PCBP3, CBR3, NUDT16, RNF114, C1QTNF5, SBF2, NBAS, P4HTM, SLIT3, MOSPD2, LMAN2L, TRMT10C, DYM, KLHDC7A, GRAMD2B, HMBS, ATP11B, CD180, MTM1, MARCHF6, DSTN, KRTCAP2, MRPS33, IDE, CD109, TF, RPAP2, DTYMK, LRIG2, ASCC1, ARHGAP45, FLNB, ANO2, NUP85, TM9SF1, BCAS3, STX7, PLSCR4, DRG2, SAMD9L, WWC2, SEC23B, EFHD1, PAQR4, UGT8, CHDH, SMURF2, DHDH, AKAP1, LRRC58, EIF3K, CEP97, GSTO1, SCAPER, ATXN10, EIF3D, MCUR1, COX18, ARSB, HYCC1, EIF4G2, RICTOR, USP47, WDR1, MRPL57, ZER1, AGL, TIMM8B, ATG16L1, TGFBR2, SPHKAP, ETFDH, TAGLN, HGSNAT, NIBAN2, SEMA3E, STOX2, RGS3, ALDH6A1, STEAP3, CRELD2, EFL1, ALDH1L1, NAA80, ENDOG, FMNL2, EPM2A, GCSH, ANKRD44, UNC80, CAND2, NMNAT3, CLIP3, CYP7B1, NFATC2, RNF213, SORCS2, APBA3, NWD2, P2RY12, AIF1L, TPRKB, SLC37A3, SKIC3, GLB1L, MON1A, FARS2, TP53BP2, DSTYK, ALG11, STK11IP, HSPA4, KCNN3, FMO2, CMPK2, MGLL, GRB10, NUDT15, DLGAP4, ACAD9, AMPD3, ANKRD27, FGFR3, ZNFX1, ALG13, BNIP2, PUS1, DOCK6, AP3B1, DNAJC3, DIS3L, SEC11C, SNTB2, SLC9D1, FARP1, LPCAT3, DECR1, MAOA, GBP4, SMG5, PRMT8, PLCB3, PICALM, RPUSD4, SNX5, TSPAN14, OXNAD1, FAM131A, GNA12, NUDT7, PCTP, CCDC92B, MRPL51, GSTT1, MMAA, MIB1, GRIP1, TMEM11, TMEM120A, ABCD2, ZFAND1, CCS, SUCLG2, HSPA12B, JAK2, CTSO, CLIC1, LMAN1, HERC1, SUGCT, ADRB1, TIMP3, PLTP, EXT2, ENTPD1, F13B, PAPSS1, CTHRC1, PIK3R4, TSNAX, DPP7, TARS2, SESN2, FNIP1, AFG2A, ITFG1, GK2, MPC2, TEAD4, HSPA14, SLC38A7, TEX2, ACADS, MAST4, SYT11, ARHGEF4, CCDC167, ACACA, ADHFE1, IDH1, FZD3, CLCN3, ACSBG1, SAMHD1, VEZT, MRPS27, ASCC3, LIPA, CSDC2, BIN2, SUMO2, ATP11A, DPY19L3, GJB6, ACADL, EPB41L1, NSUN6, CUL5, MAP3K4, ARHGAP17, FRY, CSHL1, UGDH, TBC1D8, CTC1, SLC24A4, BYSL, TRAPPC13, LTA4H, RIGI, HSPA2, SMCO3, CHUK, GPT, H6PD, SCAP, SAMD4B, C4B, ECE1, MMRN2, SNX18, COG2, GHITM, ABCA3, TPM3, ATG12, SEC14L5, TRAPPC10, EFCAB14, HMGCL, EDRF1, TUT7, ABCA1, TMEM266, INPPL1, TMLHE, RPS6KA3, CDC73, RASAL2, RAB13, ANAPC2, FAS, RPL23, AZI2, AP5Z1, F3, ALDH1A1, BZW2, NLRX1, RAPGEF3, IKBKB, STRIP2, DNAH1, PDZD8, DENND6A, MRPL35, DNAJC2, PCCB, CYFIP2, WHR1, GPC3, WASHC5, MRPL19, RAF1, SLC4A5, LXN, EED, TPPP3, GUCY1A1, IQSEC2, RAB32, MAOB, MICOS10, TMOD3, NAA16, CAB39L, MRPL13, SLC6A15, RIDA, MRPS10, AREL1, ACSL3, METTL17, PSAP, KLHL5, CA2, SLC38A2
Column: ADVS-12-2409318-s002.xlsb-TableS21-Unnamed_10

Genes (98): RBM22, SLC1A1, GIGYF1, RAB11B, LSM14A, KIF5C, ALK, ESAM, HAT1, PPP1R3E, SRPK2, CRABP1, PRAF2, JAGN1, YWHAH, GAS2L1, SPECC1L, HNRNPH3, DCAF6, TMEM119, IRF2BP2, DLG4, GTF2H2, ERC2, LAMB1, SLC18A3, HP, MAPK9, ERCC1, IPO7, SRSF3, OLFM2, CDH4, BCAM, MIF, KLHL42, SMUG1, TIAM2, PCDHGA9, TIPE3, SPATA2L, SYT2, WARS1, MRPL54, PDAP1, GALNT17, KAZN, ERH, MT-ATP6, NPTX1, PPFIA4, FSCN1, H4C1, MAN1A2, BTBD8, PTGFRN, SCAF1, ERLIN1, KCTD1, WWOX, EIF2B5, EIF4G1, MYORG, KCNK2, SPATS2L, CAMTA2, MYL6B, LATS2, HPF1, FAM217B, PGAM1, ABCB9, RPS10, YWHAG, CRTAC1, CYLD, CHRM1, SART3, TAOK2, NAPA, NETO1, MATR3, GPRIN3, KBTBD4, COLGALT1, FKBP8, DPCD, SEMA4D, MEF2D, MT-ND2, PRR36, RAP2C, GOLGA4, MARK2, CDH8, ACTR6, FAM76A, PLLP
Column: ADVS-12-2409318-s002.xlsb-TableS21-Unnamed_11

Genes (88): TMEM126A, ATP5PF, GOLGA1, SMAD2, RAB23, DNAAF3, DCPH1, SLC13A5, MRPS5, PPA2, RAB30, ABHD16A, NEU1, DTX3, TRAPPC3, CALB1, PUSL1, HOMER2, RPL28, ARAF, ISCU, FBXL4, HAPLN2, SRGAP1, DCTN5, CPEB2, UFD1, RPL9, NDUFS2, RPS25, UBE2Z, FKBP5, SHPRH, UFSP2, SLC9A6, SLC7A3, AKR1B1, ROMO1, ELP4, CHORDC1, IDH3G, SPR, SAMM50, SLC27A2, RPL36, PDCL, METAP2, RPS14, SHC2, CS, RPL30, HMOX2, PTBP1, TMED9, EEF1AKMT2, UQCRQ, TRIP11, RALB, ABHD5, APMAP, FAM20C, AGPAT4, RACK1, CHID1, RPS4X, SCAMP2, LSM5, RPS17, TGS1, OGDHL, LSM8, MRPL39, PARK7, TOMM40, ARMCX3, ASAP1, CFAP36, EPHA2, IFT46, PDK1, WDR77, RP2, UBA5, ADSL, RPS7, LRRC75A, NUFIP2, MRPL11
Column: ADVS-12-2409318-s002.xlsb-TableS21-Unnamed_12

Genes (217): PDIA3, CCDC186, SDHAF2, JAKMIP3, BLVRA, FBXO6, RHOBTB3, GOLGA5, MTRES1, KIFBP, NOL6, HSPA9, AKR7A2, EIF3H, RAB37, ENO3, PGM3, EEA1, PFAS, SLC35A3, SLC12A5, LIN7C, VPS25, TES, OPALIN, PTPN23, ACO2, H3-3A, AMDHD2, NEK6, VPS26B, OCLN, ARL8B, CCDC85B, COX4I2, RCN2, GNA13, TRIM56, FCSK, FRMD4A, LSR, SLC4A10, ANKRD13A, MRPL9, KDELR1, VPS29, PPOX, KCNQ2, RAD23A, HIKESHI, NHERF1, TMEM205, LSM12, PLSCR3, PCDHGB5, GET1, PCDHGA1, RAB21, PIK3C2B, CBLB, SPG7, QKI, KCTD13, PLA2G4E, STOM, SLIRP, PLEKHF2, CAST, UBE2L3, GPX4, ISCA2, SORL1, MPDZ, RPS5, CPNE8, SPG11, STX2, ATPAF2, CERS2, GALK2, SSBP1, DGUOK, MED17, BORCS6, MRPL45, FAH, EPB41L2, ST13, CHM, FMN2, ALDH3A2, PCK2, RTKN, CMPK1, RABL3, TWF1, GLIPR2, HOMER3, RCBTB2, USP30, LMAN2, GMPPA, ACYP2, ACTN1, SSTR2, NOTCH1, GRHPR, ARL6IP1, SLC41A1, SCFD2, WNK1, ITGA11, CD82, UBL5, VARS2, CAMK1G, WDR11, PMM2, CRYM, TBCEL, TMEM214, DAGLB, LIMCH1, CDS1, MRPS23, TSFM, ANXA6, VIP, NRXN2, JPH1, KCNJ10, SIRT5, MLC1, CPSF3, LRRK2, OCIAD2, THTPA, TMEM9B, CNP, HACD2, DNPEP, INF2, RDH14, TMEM179, TRAPPC8, CORO7, UTP23, EPB41, FGFR1OP2, COPS7A, TBC1D20, SPCS3, SLC39A6, STARD3NL, TRAF2, ATP2C1, GOLM1, USP34, RIC8A, MRPS26, NPAS3, PEA15, RAB5C, PPA1, SNX6, ZFR, APPL1, GNG10, MRPS30, SPATS2, ABCB10, GRPEL1, COMMD3, TMED4, CACNA1B, NOL4, GAS6, HSPD1, GAPDH, PKM, MTMR9, MAPK3, HSD17B4, MRPS16, ANXA11, GBE1, TRAPPC12, ABCB8, TMX1, KCMF1, ERG28, PSPH, TMEM33, NCAPD3, VCP, SVIP, MESD, STX12, ZC3H7A, KRIT1, NETO2, SDC3, SLC22A17, VPS18, TSPAN11, DOP1B, NDRG2, ITFG2, RBBP9, NEBL, DYDC2, PFKP, GMPR, ICA1, MAP3K7, DPH2, ACP6
Column: ADVS-12-2409318-s002.xlsb-TableS21-Unnamed_13

Genes (91): RAB6A, MYH9, APPL2, RNF40, MTCL1, LHFPL4, EXOSC2, TYW5, POR, COL12A1, EMG1, PIK3C2A, JAM2, ERMN, GOLGB1, SDCBP, CCDC43, DENND11, DNAJB4, CDC123, TPGS1, FBXW11, SORCS3, GATB, PRRT1, SZT2, SUCO, GRK5, NDST3, ARL2BP, PDE9A, TTC5, EMC2, GOLIM4, EGLN1, CDAN1, MAP7D1, C1QTNF4, LDAH, RHOQ, LRP6, RHOG, BMP2K, PEX11B, NADK2, BDH1, YARS2, FAHD2A, TTYH1, NUP50, NEK1, MRRF, OCIAD1, DHCR24, DMD, APLP1, ZFYVE21, TMCC3, NUP58, RIC3, WDR6, TUBB2B, TACO1, IBA57, KIRREL2, PDLIM7, GOLPH3, USP25, BCAR3, SECISBP2L, UNC13A, KLC4, DHX16, CDK2, PAK6, GABRB1, DGLUCY, PALD1, EHD4, TMEM185B, EIF5B, TMEM63A, ZNF687, SMYD2, APAF1, CCDC40, SELENOP, H1-1, SLC25A25, POLR2M, PIH1D1
Column: ADVS-12-2409318-s002.xlsb-TableS21-Unnamed_14

Genes (188): FNTB, BLOC1S3, S100A10, TTC19, QDPR, ELP2, BLOC1S2, FAM177A1, GDAP2, STAB1, AS3MT, PTN, CRTC3, SDF4, ATOX1, ALDH18A1, CLUH, CYB5R3, CACNA1C, SLC13A3, FLNA, DUSP23, BLTP2, SEC23IP, TRMT112, PPP1R3D, POGLUT1, IFT80, GMCL1, KIF5B, ACAN, TXNRD1, PCDHGB6, CUTA, NCAN, PARP3, DNAAF10, SORD, FTSJ3, UBXN4, PIP4P1, CTH, NIP7, BLVRB, ARHGDIB, GPLD1, DGKI, ANKH, MCCC1, LRRC14, EIF2AK2, CCDC88A, SYNM, RCBTB1, SLC2A8, PHACTR4, RAB31, STX4, BORCS5, WNT7B, PMPCA, PTGR3, TMC7, UBXN1, DCXR, HSDL2, MCC, PDCD11, ALDH16A1, ATP9A, PHPT1, GTPBP10, CNPY3, MRPL28, MRPL37, RPS15A, COG5, DOCK9, HSPA13, SLC7A11, CACNG3, SYNPO2, COXFA4, PLEKHO2, IVD, TULP3, FRYL, ACAD8, AIFM1, FCHSD2, ATIC, ISOC1, ABCG4, CLCN4, F5, ABR, SLC7A10, ACBD3, NAAA, ITGAV, MAN1A1, GALM, DPY19L4, CLIP2, MECR, TTN, PHLPP1, CRYZ, MACO1, ARHGEF12, DDX19A, SNX27, KDSR, EEF2, DARS1, CPE, SRC, HMOX1, RGL2, GNG5, COMT, NRXN1, MLEC, BDH2, MRPL2, NT5C1A, SFXN5, DIP2B, PLCD1, SASH1, TOR1AIP2, PTPRA, CA14, SERPINF1, HEPACAM, DENND6B, ARHGAP5, OXSR1, NBR1, TMEM192, MTARC2, NUBPL, SLC31A1, MTMR10, ELP6, APEH, PYCR3, PARP9, NMRAL1, CSGALNACT2, ARHGEF40, CKB, HACL2, RABEP2, CTTNBP2NL, TECR, TEX264, ANKRD40, TMEM106B, MYOC, TMEM70, HDLBP, RHBDF1, SEC61A1, HSP90B1, ADK, ATP6V0A2, CST3, RCE1, S1PR1, PPT1, EML2, RPL32, EXOSC6, SWAP70, FAM3C, LACTB2, FRMD8, ACSF3, CLIP4, LAMP1, ITPR1, GABRA1, CSRP1, ABCF3, SANBR, SPARC, ME1
Column: ADVS-12-2409318-s002.xlsb-TableS21-Unnamed_15

Paper: PMC12120748 (part 6 of 10)
